Paper: PMC8902885
Source: Rummagene, which extracts columns of genes from supplementary tables. Genes are given as human symbols even where the study used another organism, and not in the table's order.

Column: media-2.xlsx-Sheet1-Unnamed_2
Caption: low-frequency (MAF< 0.1) variants associated with the non-degrader when compared to the degrader group (**Supplementary Table 1**)
Genes (7): TREX2, DNASE1L1, DNASE1L2, DNASE1L3, DNASE2B, DNASE1, SERPINB1

Column: media-3.xlsx-Sheet1-Unnamed_2
Caption: variants and a very rare heterozygous frameshift variant in DNASE2 were detected in non-degraders (**Supplementary Table 4**)
Genes (9): DNASE1L2, TREX1, DNASE1L1, TREX2, DNASE2, DNASE2B, DNASE1L3, DNASE1, SERPINB1
